Paper: PMC11495008
Gene lists read by software from the paper's tables and supplementary files (Rummagene). Names were converted to human gene symbols, whatever the organism studied; row order is not kept.

Column: msystems.01015-24-s0002.docx-1-Genes
Genes (7): ABAT, CCK, GAD1, GAPDH, NPY, POMC, PYY
